Paper: PMC7929561
Gene lists read by software from the paper's tables and supplementary files (Rummagene). Names were converted to human gene symbols, whatever the organism studied; row order is not kept.

Column: elife-63868-supp2.docx-0-Human_homo-log_s
Caption: squares and numbers indicate identified Dg-associated proteins and their reported subcellular localization. See also **Supplementary files 2**  Dystroglycan (Dg)-interacting proteins in neurons
Genes (83): ABCG2 ADCY3 AGPAT3 ALG11 APOB BIN1 BUB3 C2orf69 CDY1 CIAO2B CLPX CNOT1 COG3 COPS4 COPS5 CUL1 CUL4B DAG1 DBT DNAJC13 EEF1A2 EIF2B1 EIF5A EPG5 EXOC2 EXOC3 EXOC4 EXOC5 EXOC7 EXOC8 EXOSC3 EXOSC5 F11 GBF1 GID8 GMPS GPRC5B IPO11 KCTD9 MDN1 NAXD NCKAP1L NCOA5 NRGN NUBPL NUDT21 OSBPL9 PATJ PCBP3 PDPR PEF1 PI4KA PICALM PISD PLXNA2 PRKACB PRKCSH PRKG1 PROM1 PRSS12 PSMD9 RANBP17 RANGAP1 RNF11 ROGDI RUFY2 SLC12A6 SMARCB1 SRP54 STON2 SUB1 SYAP1 THOC1 TIMM21 TOMM70 UBE2V2 UNC13D VAC14 VPS18 WDFY4 WDR37 XPO1 ZNF160
